Paper: PMC8764276
Gene lists read by software from the paper's tables and supplementary files (Rummagene). Names were converted to human gene symbols, whatever the organism studied; row order is not kept.

Column: BMRI2022-5544276.nxml--Gene
Caption: RPL9, CTTN, and SOD1 were obtained in yellow modules associated with endothelial cell migration (**Table 3**)  The hub genes of the yellow modulesFN1RPL9UBCMMP9ACTA2ITGB1CD44SOD1CTTNUBB
Genes (10): ACTA2, CD44, CTTN, FN1, ITGB1, MMP9, RPL9, SOD1, UBB, UBC
